Paper: PMC5871345
Source: Rummagene, which extracts columns of genes from supplementary tables. Genes are given as human symbols even where the study used another organism, and not in the table's order.

Column: v1.xml-Table_3-isozyme
Genes (10): CYP1A2 CYP2A6 CYP2B6 CYP2C19 CYP2C8 CYP2C9 CYP2D6 CYP2E1 CYP3A4 OSBP2
